Paper: PMC7597365
Gene lists read by software from the paper's tables and supplementary files (Rummagene). Names were converted to human gene symbols, whatever the organism studied; row order is not kept.

Column: mmc1.docx-0-Gene_name
Caption: Supplementary Tables S1–S3
Genes (5): TDRD9, CYP19A1, DDX4, FSHR, STK31
